Paper: PMC5540332
Gene lists read by software from the paper's tables and supplementary files (Rummagene). Names were converted to human gene symbols, whatever the organism studied; row order is not kept.

Column: NIHMS831185-supplement-2.xlsx-Table_4-Unnamed_4
Genes (26): BACH2, BCL2A1, BCL2L11, CCDC88B, CD226, CD28, CLEC16A, FOXP1, FUT2, GPR35, HDAC7, HNRNPUL1, IL2RA, INPP5A, MME, MMEL1, MST1, PPARGC1A, PRKD2, PSMG1, SGSM1, SH2B3, SIK2, TANGO6, TCF4, UBASH3A

Column: NIHMS831185-supplement-2.xlsx-Table_6-Unnamed_6; NIHMS831185-supplement-2.xlsx-Table_8-Unnamed_2
Genes (7): BCL2L11, BSN, CD226, GPR35, MMEL1, MST1, SH2B3

Column: NIHMS831185-supplement-2.xlsx-Table_7-Unnamed_6
Genes (31): ACOXL, ADAD1, APEH, ATXN2, BCL2L11, BLTP1, BSN, CCDC88B, CD226, CD28, CLEC16A, DAG1, DOK6, FKRP, FOXP1, GPR35, HDAC7, IL2, IL21, IL2RA, MMEL1, MST1, PPP2R1B, PRDX5, PRKD2, PRXL2B, RNF123, SH2B3, SIK2, TTC34, UBASH3A

Column: NIHMS831185-supplement-2.xlsx-Table_8-Unnamed_3
Genes (27): BACH2, BAD, BCL2L11, CD226, CD28, CFAP68, CIITA, DACT3, ESRRA, ETS2, GPR35, GPX1, HSPB2, IL2RA, MACROD1, MST1, MUCL3, P4HTM, PLCB3, PRDX5, RNF128, SH2B3, TCF4, TNFRSF14, TRAFD1, VDR, VEGFB

Column: NIHMS831185-supplement-2.xlsx-Table_8-Unnamed_4
Genes (20): APEH, ARL2, BCL2L11, BSN, C3orf62, CCDC88B, CD226, DAG1, DOK6, EHD1, ETS2, GPX1, HECTD4, INKA1, MMEL1, MST1, PRKD2, SIK2, TIMM8B, UBASH3A

Column: NIHMS831185-supplement-2.xlsx-Table_9-Unnamed_2; NIHMS831185-supplement-2.xlsx-Table_10-Unnamed_2
Genes (18): BACH2, BCL2L11, CCDC88B, CD226, CD28, CLEC16A, FOXP1, GPR35, HDAC7, IL21, IL2RA, MMEL1, MST1, PRKD2, PSMG1, SH2B3, SIK2, UBASH3A
